Source: Rummagene, which extracts columns of genes from supplementary tables. Genes are given as human symbols even where the study used another organism, and not in the table's order.

Genes (9): DNAJC3 PDIA6 SMPD4 NBAS PTRH2 CARS1 TARS2 MANF IARS1
Column: CGE-108-495.nxml-TABLE_2-References; CGE-108-495.nxml-TABLE_3-References

Genes (8): MNX1 PAX6 IER3IP1 DCAF17 NKX2-2 EIF2S3 CNOT1 WFS1
Column: CGE-108-495-s001.docx-0-GENES

Paper: PMC12501751
